Paper: PMC7610690 (part 1 of 3)
Gene lists read by software from the paper's tables and supplementary files (Rummagene). Names were converted to human gene symbols, whatever the organism studied; row order is not kept.

Column: EMS85527-supplement-Supplementary_tables.xls-Supplementary_Table_1-Unnamed_5
Caption: cancer, which shows long latency periods before relapse27 (Fig. 3d – genes listed in **Supplementary Table 1**)
Genes (18): CALD1 TMSB10 CDR2L H1-2 COL10A1 EFNA5 ZBP1 PRKG2 HSPB1 PSME1 DUSP4 RBPMS2 ARHGAP23 SPP1 ANO8 EXT1 RDH10 NRP2

Column: EMS85527-supplement-Supplementary_tables.xls-Supplementary_Table_1-Unnamed_6
Caption: cancer, which shows long latency periods before relapse27 (Fig. 3d – genes listed in **Supplementary Table 1**)
Genes (44): ARHGDIG FBLN2 SERPINB2 KRT14 AMOTL2 MSLN PKP2 IL1A NRG1 ST3GAL6 LCN2 MPZL2 CXCL3 RAMP3 KRT7 PKP1 DYSF PPBP LSR CXCL5 LAD1 BASP1 RND1 GJB3 DEPDC7 FHDC1 PDLIM1 DSG2 TLN2 CELF2 KCNK1 TBC1D2 ANKRD1 RIPOR2 KRT8 DDAH1 PPARG ERFE KRT18 FSCN1 KLK10 SERPINE1 ITGA7 SORCS2

Column: EMS85527-supplement-Supplementary_tables.xls-Supplementary_Table_1-Unnamed_7
Caption: cancer, which shows long latency periods before relapse27 (Fig. 3d – genes listed in **Supplementary Table 1**)
Genes (45): ANKRD34A DPF1 BEX3 JADE1 CTNNAL1 PLA2G12A NUP210 POLA1 LDHA NADK2 GCAT SOX12 P3H2 TTC32 TPD52L1 RETSAT BEND3 AHCY RNF128 RNF139 SYNGR1 NAF1 BNIP3 MPV17L2 RFC5 RBM38 ATP1B1 APOO CHD1L ZNRD2 RPS6KA1 REEP6 CPOX ISYNA1 BAG2 PRIM2 PDGFB CHCHD10 ENKD1 GCLM GALK1 PTX3 S100A3 FABP5 HSPA4L

Column: EMS85527-supplement-Supplementary_tables.xls-Supplementary_Table_1-Unnamed_10
Caption: cancer, which shows long latency periods before relapse27 (Fig. 3d – genes listed in **Supplementary Table 1**)
Genes (49): H2BC12 APEX1 COL1A1 JUN TP53 CDKN3 FOXM1 ASNS DTYMK PIK3CB CTSD CEBPG ATF4 EGR1 MMP2 NR2F1 MMP1 EPHA5 ODC1 IGF1R FOXD1 ADAM10 TK1 ACVR1 FOSL1 THBS1 COL4A5 GATA6 SOX9 SREBF1 P4HA1 DNMT1 STAT3 TGFB2 DDR1 IGFBP5 ESM1 AMOT CKS2 CXCL8 TPM1 ATF3 BUB1B EGFR NT5E TIMP3 PLAT BUB1 BHLHE41

Column: EMS85527-supplement-Supplementary_tables.xls-Supplementary_Table_1-Unnamed_17
Caption: cancer, which shows long latency periods before relapse27 (Fig. 3d – genes listed in **Supplementary Table 1**)
Genes (43): ATP2A2 CLEC1A MRC2 PKD2 MAFB MRPL39 TGFB1I1 COL5A1 ATP2B1 AEBP1 HSPG2 PHTF2 TPP1 TWIST1 PDE8A PLXDC1 NNMT JAG1 CDKN1A LAMA4 LAMB1 GNS SKAP2 SHOX2 NID2 EMILIN1 ADAM9 COL6A3 VCAN LIMS1 ACKR3 SEMA5A POSTN THY1 CALM1 SNAI2 HTRA1 LRRC32 RIPOR1 ANGPTL2 DYRK2 ITGA5 SEC23A

Column: EMS85527-supplement-Supplementary_tables.xls-Supplementary_Table_3-Supplementary_Table_3_Oligos_for_qPCR_and_genomic_DNA_PCR
Caption: cancer, which shows long latency periods before relapse27 (Fig. 3d – genes listed in **Supplementary Table 1**)
Genes (28): ID2 LUM MUC1 SFRP5 POSTN ID3 COL3A1 GAPDH WNT5A ATP1A1 AXIN2 PDPN SFTPD FRZB SFRP4 TWIST1 CCND1 ZEB2 LGR5 SFRP1 SNAI1 SFRP2 JUNB ACTA2 SNAI2 CPM DCN TNC

Column: EMS85527-supplement-Supplementary_tables.xls-Supplementary_Table_4-Unnamed_2
Caption: cancer, which shows long latency periods before relapse27 (Fig. 3d – genes listed in **Supplementary Table 1**)
Genes (51): SHH TMEM100 PREPL GUCA1A EZH2 LGALS1 RACGAP1 SLCO4A1 ABCB10 CDKN1C SFRP2 ACSS2 SMAD7 TGFB1 ADAM19 CYBRD1 FZD9 AMPH KRT34 EDN2 ABCC10 WNT11 EPHB3 EGFR KRT13 ABTB2 GDNF NOTCH1 AMOTL2 ITGA5 AXIN2 BCL6 BMPR1A KIT VEGFA HSPA14 HIF1A AAAS ROR2 PTGS2 ANLN ABCA1 MMP1 HAND2 WT1 ACLY ADAM8 ALDH1B1 STXBP6 ADH1B FBXW4

Column: EMS85527-supplement-Supplementary_tables.xls-Supplementary_Table_4-Unnamed_3
Caption: cancer, which shows long latency periods before relapse27 (Fig. 3d – genes listed in **Supplementary Table 1**)
Genes (49): RRP36 LEF1 MSX1 SERPINE1 TSC22D3 ANKRD30A CCNA1 PAX2 AMMECR1 ABCG2 CYP24A1 BASP1 ABL1 HNF1B ACSBG1 STXBP6 KRT14 SLC12A2 PIP4K2B WNT2 ACLY ANGPTL4 S100A8 ADRB2 STAT1 COL5A1 DHCR7 AASDHPPT LDLRAD4 ITGB2 SHH ALG3 SV2B APLP2 CDK1 CCN5 CRIP1 PDK1 IL24 MUC1 RBPJ WNT5A CAPN2 RYK ERBB2 ZNF703 S100A7 CRB2 ANKRD1

Column: EMS85527-supplement-Supplementary_tables.xls-Supplementary_Table_4-Unnamed_4
Caption: cancer, which shows long latency periods before relapse27 (Fig. 3d – genes listed in **Supplementary Table 1**)
Genes (49): FOXA2 ADH1B LPIN1 OSR1 HOXB5 ERBB3 CDH10 MCRIP1 IRS2 SERPINB2 NAV3 SLC2A1 BMP4 TBX1 HMGCS1 WNT2 NOL8 AKAP12 ANLN ABCG2 RBPJ ABCB8 TGFB2 NID1 S100P WNT5B CD63 EPHX4 ANAPC1 CD44 DDIT3 RANGAP1 CALCR KRT16 JUNB ALOX5AP ZNF703 ACOX3 ALPP EGR1 KCND3 H2AZ1 ADGRG1 TCF7L2 CA12 PPARG DAAM1 PHOX2B PDPK1

Column: EMS85527-supplement-Supplementary_tables.xls-Supplementary_Table_4-Unnamed_5
Caption: cancer, which shows long latency periods before relapse27 (Fig. 3d – genes listed in **Supplementary Table 1**)
Genes (48): ANGPTL4 CTNNBIP1 PCDH9 TMEM100 INSIG1 AMIGO2 DAB2IP SFRP1 EXT1 PHLDB2 CA9 CHAD SH2D3A KRT8 ARIH1 CPS1 GPX2 ADCY3 CD86 ESR1 NOTCH1 BMP7 SPDL1 BNIP3 ABCE1 FZD7 SEMA6A ARHGAP29 GTF2F2 VXN FGFR1 LY6S DPF2 KISS1 GPATCH4 PDE4B DAAM2 HMGCR TXN MYH11 DIAPH3 GNAQ GNG11 FOSB ACTC1 PAX2 CDH2 FOXQ1

Column: EMS85527-supplement-Supplementary_tables.xls-Supplementary_Table_4-Unnamed_6
Caption: cancer, which shows long latency periods before relapse27 (Fig. 3d – genes listed in **Supplementary Table 1**)
Genes (49): TNFSF18 GPC3 ADH5 NOX5 AXL VOPP1 ESR2 NCKIPSD SNAI2 ARG2 KRT76 TCF15 PPP2CA MYB ANGPTL4 BMP1 TBX1 HK1 NFATC3 RNASEH2A HES2 UCHL5 ASH1L SNCAIP SPAG1 NPY1R NDRG1 INHBA AACS ATIC ADAM19 POLR1G BAMBI BMP2 SNAI1 PPP1R14B IDI1 LRP6 PAPPA CTNNB1 RHOA SYCP2 CLIC4 SCARA3 WNT8A GDF5 ITGA2 CUX1 BCL9L

Column: EMS85527-supplement-Supplementary_tables.xls-Supplementary_Table_4-Unnamed_7
Caption: cancer, which shows long latency periods before relapse27 (Fig. 3d – genes listed in **Supplementary Table 1**)
Genes (49): SMAD4 BMAL2 ITGB3 HK2 SPARCL1 FTH1 SMAD2 C5orf46 CD24 ACSS2 RFLNB HEY2 AK4 PAX8 ADAMTS6 KRT17 BICC1 LYZ ANK1 FGFR2 MRTO4 CDH19 WWTR1 ARHGEF37 MCM7 VIM PPP1R15A RIPK4 VEGFA ADPGK FERMT1 SLC2A3 COX4I1 RAC1 HPGD SHOX2 LOXL3 SBSPON ETS2 STK17A KLF4 CTSB TRIM62 MSX2 BDNF CCND3 AGR2 SDHAF2 PLP2

Column: EMS85527-supplement-Supplementary_tables.xls-Supplementary_Table_4-Unnamed_8
Caption: cancer, which shows long latency periods before relapse27 (Fig. 3d – genes listed in **Supplementary Table 1**)
Genes (47): AGER MCL1 TGFBR2 MAPK14 SNAI1 RPL27A CHN2 MCM10 CDK5R1 CD44 MYCL ADSL RAC2 ADISSP CD14 BIRC5 KRT17 PFKP SNAI2 FOXA1 SRSF2 BMP4 KRT18 ATP2B1 GDNF PLEK2 TGFB1 AXIN2 EFNA1 SERTAD4 FDPS DACH1 CASP1 ARFGAP1 SGK1 CX3CR1 AKR1B1 MARCKSL1 NFIB NDRG1 TBX18 RAB27B AKAP12 BDNF LPP BMP7 BHLHE40

Column: EMS85527-supplement-Supplementary_tables.xls-Supplementary_Table_4-Unnamed_9
Caption: cancer, which shows long latency periods before relapse27 (Fig. 3d – genes listed in **Supplementary Table 1**)
Genes (49): RAC3 S100A3 BBOX1 RALA TWIST1 HS2ST1 SIX2 KRT7 MSX2 SLC7A5 IL11 CDK4 DMC1 LCP1 SMAD4 BET1L OLR1 AKT1 NPC1 CTNNB1 CXCL8 VPS13B TGFB2 NOTCH3 B3GNT5 RPS11 SQLE IDI1 AGPAT5 DSG2 LYPD3 NOCT ERG CAV1 PAX3 LDHA ACVRL1 LEF1 HIF1A AMIGO2 TGFBR2 FGFR2 DNALI1 NOL11 DDIT4 CDH3 CHST11 NRP1 PRRX1

Column: EMS85527-supplement-Supplementary_tables.xls-Supplementary_Table_4-Unnamed_10
Caption: cancer, which shows long latency periods before relapse27 (Fig. 3d – genes listed in **Supplementary Table 1**)
Genes (48): MAPK8 HEYL B4GALT1 F2RL1 BHLHE40 RRM2 CTNNB1 EDNRB GABPB2 PGK1 POU3F4 KDELR3 S100A4 MMP1 DVL2 NFIL3 CHST3 METTL13 TGFBR1 KRT80 AHI1 NOTCH2 WNT5B WNT4 KRT34 INSIG1 TP63 BMP2 ALDH5A1 SDCBP MSX2 DUSP1 RPS19 PTGS2 NOTCH1 CD14 FOXP2 ANGPTL4 PTRH2 SFRP1 ZCCHC24 STC2 CAPN6 HSD17B7 HMGCR COL8A2 CDC20 SNAI1

Column: EMS85527-supplement-Supplementary_tables.xls-Supplementary_Table_4-Unnamed_11
Caption: cancer, which shows long latency periods before relapse27 (Fig. 3d – genes listed in **Supplementary Table 1**)
Genes (49): ANKH FGF7 COL4A1 CDK6 EPHB2 RCAN1 MSX2 MSMO1 KRT19 TGFB2 DNAH2 NOTCH1 PDE8A ACOT7 TM4SF20 HEY1 ALAD CENPW SOX9 COBL TAF1C SNAI2 PGK1 PBLD UTP4 FOXF1 CYP51A1 TGFB1I1 EMP1 CCNE2 OLFM1 SIX1 COL1A1 CSTF3 MSX1 SALL1 PHB1 DAW1 KRTAP2-3 MAPK8IP1 NFATC1 EGFR SCGB3A1 GYS1 PAK2 BHMT RTN4 ASPHD2 PRDX2

Column: EMS85527-supplement-Supplementary_tables.xls-Supplementary_Table_4-Unnamed_12
Caption: cancer, which shows long latency periods before relapse27 (Fig. 3d – genes listed in **Supplementary Table 1**)
Genes (48): HSD3B1 CSRNP1 MUC1 WNT2 CD24 ASAP2 ENC1 CITED1 PDCD2 CDKN2C ANGPTL4 LRP5 SMAD2 FGF4 PTP4A1 HEYL KRT10 DAB2IP SOD2 ME1 WNT5A CTSS BMPR2 MALL LDLR NOG FGF8 AMD1 BANP PJA2 RUNX2 ZEB2 NKX2-1 DEPDC1 POLE3 AP1S2 PFKP PAX8 PFKFB3 TFF3 E2F7 INTS2 KRT16 STXBP6 MYCL CYP24A1 MAPK8IP2 DDX10

Column: EMS85527-supplement-Supplementary_tables.xls-Supplementary_Table_4-Unnamed_13
Caption: cancer, which shows long latency periods before relapse27 (Fig. 3d – genes listed in **Supplementary Table 1**)
Genes (43): DHRS1 C12orf75 CXCL14 MVD AMH PAX2 SLC1A6 MMP9 CYP26B1 GCNT2 ARK2N GDF15 ORC1 ENOPH1 MYC BHLHE40 MAPK8IP3 ADM MSX1 ZNF385B EN1 SPINK6 CTNNB1 SAP30 CCN2 RABEPK SMO PPP1R3C HPN ZNF750 LRP5 SHROOM1 GMNN EPCAM BMP2 TGFA HMGCS1 ADAM15 BCDIN3D CENPF STAT1 LRP2 VEGFA

Column: EMS85527-supplement-Supplementary_tables.xls-Supplementary_Table_4-Unnamed_14
Caption: cancer, which shows long latency periods before relapse27 (Fig. 3d – genes listed in **Supplementary Table 1**)
Genes (42): SFRP2 LRRC8C EDN2 ERBB3 IRF9 GREM1 ULK1 SOX9 ANAPC10 NCOA7 FAM162A B4GALT6 ADAM15 BLOC1S2 SLC2A3 MVK DDB2 FUZ PTGS2 CDKN1C HSP90AA1 FGG MCM6 RCL1 BHLHE40 MSX1 TGFB3 DMTF1 SNAI2 SOBP ITPRIP SACK1D ITGB2 AGTPBP1 GATA3 DBN1 RDH10 STK11 SYNE3 TFF1 COL4A3 JUNB

Column: EMS85527-supplement-Supplementary_tables.xls-Supplementary_Table_4-Unnamed_15
Caption: cancer, which shows long latency periods before relapse27 (Fig. 3d – genes listed in **Supplementary Table 1**)
Genes (41): SQLE OLR1 BPGM THBS1 ADGRB2 RPP40 SIX2 DCBLD2 SH2D4A SMO AHNAK2 SC5D CDH2 DNAJB2 OVOL2 ANKRD10 AGPS SLC2A1 RAD51 CRIM1 ATF3 KCNK15 IMPA2 C3orf52 BNIP3L WNT2 WNT11 SNAI1 APOA1 TGFBR1 JUN FZD1 KCNE4 EPB41L5 CSTB SMAD4 KRT7 SERPINB3 LSS RNF168 FOXA1

Column: EMS85527-supplement-Supplementary_tables.xls-Supplementary_Table_4-Unnamed_16
Caption: cancer, which shows long latency periods before relapse27 (Fig. 3d – genes listed in **Supplementary Table 1**)
Genes (38): COL1A1 SQLE PFDN2 S100A4 GATA3 MND1 ETV5 BRCA1 BLTP3A PSAT1 BMP2 JUND FEN1 TRIB3 EGR4 CCN2 PHF14 GPNMB CALCR PRRX1 RPL7L1 PXDC1 NNMT ACAT2 FOXA2 BCL2L11 ERAP1 ATRNL1 EHMT1 ALDOC CXCL1 IGFBP4 TRIM62 FERMT1 AMELX ANP32B HMMR DSC2

Column: EMS85527-supplement-Supplementary_tables.xls-Supplementary_Table_4-Unnamed_17
Caption: cancer, which shows long latency periods before relapse27 (Fig. 3d – genes listed in **Supplementary Table 1**)
Genes (36): BCOR IGFBP3 RRP9 REST DAB2 MYC NR2C2AP GNPDA1 NPC1 CTSC QPRT EHD1 PLEKHF1 C6orf141 PRKCB CCN1 ALX1 GLRX SMAD4 CARD10 EPO STRAP ID3 CA12 SIX1 CYP26C1 ARFRP1 CCDC93 EOMES HSPB1 ATP5MK ITGAV OIP5 VEGFA IGF2BP3 EXTL2

Column: EMS85527-supplement-Supplementary_tables.xls-Supplementary_Table_4-Unnamed_18
Caption: cancer, which shows long latency periods before relapse27 (Fig. 3d – genes listed in **Supplementary Table 1**)
Genes (39): RGCC DHCR7 LUM KLHL41 FANCL EPHB2 WFDC12 UQCRB SCD ARMC8 CENPA SPRR3 HSD17B2 DESI2 CD1E STEAP1 TEAD2 EXOSC5 ZEB2 DAB2 BMP5 ENO2 TFAP2B WNT4 ITGB1 EPS8L2 P4HA1 PRKCE CCDC32 BRI3BP SNAI2 EPB41L5 SHH CLDN1 TRIB1 ORC1 AGR2 PLAT TP63

Column: EMS85527-supplement-Supplementary_tables.xls-Supplementary_Table_4-Unnamed_19
Caption: cancer, which shows long latency periods before relapse27 (Fig. 3d – genes listed in **Supplementary Table 1**)
Genes (39): EFNA1 BMP2 WNT16 FGFR1 YTHDC2 P4HA2 GTF3A BUB1 TGM2 CENPF RPS29 MRPL36 RCAN1 ALDH1A2 SMAD3 NOL4L LPIN1 SPRR3 MANF CALM2 ARHGAP29 MAPK4 DDAH1 MSMO1 IL10RA SPARC CDKN1A PRKCD BNIP3 MFAP1 GORAB UTP14A ETS2 TUBB3 LHFPL6 RTN4 SHOX2 CDC20 SPDL1

Column: EMS85527-supplement-Supplementary_tables.xls-Supplementary_Table_4-Unnamed_20
Caption: cancer, which shows long latency periods before relapse27 (Fig. 3d – genes listed in **Supplementary Table 1**)
Genes (37): FBLN5 GEMIN4 PITX2 TBX1 ELL3 SC5D ANKRD1 ATAD2 PNLIP TBX5 STK39 ASAP1 C6orf136 AXIN2 CCT3 GADD45B CALU FDFT1 IL6 CENPF ASNS MMP2 GBE1 MATN1 S100A4 OLFM1 GAS2L1 SOX9 MAFF SFXN4 SPC25 KIF14 YWHAH P4HA2 CHRD NOCT PRKCZ

Column: EMS85527-supplement-Supplementary_tables.xls-Supplementary_Table_4-Unnamed_21
Caption: cancer, which shows long latency periods before relapse27 (Fig. 3d – genes listed in **Supplementary Table 1**)
Genes (37): PFN1 DPH3 SCUBE2 KMO IFIT3 FAXC PDGFA SLC12A8 MGAT4C CCL20 GCNT2 SPP1 INHBE DHX34 TGFBR3 SMAD7 ATAD3A RECQL4 POLR1G STMN3 CDC25A COL1A1 ADM PRKCH BMP7 ADGRG6 SCNM1 EHF ITGB2 TSPAN4 DUSP1 FGF9 SNAI1 FRMD4B GPR17 RTN4 TM7SF2

Column: EMS85527-supplement-Supplementary_tables.xls-Supplementary_Table_4-Unnamed_22
Caption: cancer, which shows long latency periods before relapse27 (Fig. 3d – genes listed in **Supplementary Table 1**)
Genes (36): DAG1 DUT RPL17 TENT5A INSIG1 SLC19A1 GLIPR2 TSHZ2 BIRC2 APC2 AMER1 HSF2 HEYL CDH1 ATF4 GABRB1 THBS1 SERPINE1 PRKCA MAD2L2 COL4A1 TRIB3 WNT5A GPR87 KLHL29 FYN CCNA1 TM4SF1 HSPH1 MSX2 KHSRP GPR19 SMO NUDT5 JUN CNIH4

Column: EMS85527-supplement-Supplementary_tables.xls-Supplementary_Table_4-Unnamed_23
Caption: cancer, which shows long latency periods before relapse27 (Fig. 3d – genes listed in **Supplementary Table 1**)
Genes (38): RAPGEF5 INSIG2 CDH19 ZNF703 TMCC1 STAT3 SLC29A2 SNAI1 COL4A2 HEY1 RAB1A ECT2 RBIS CALML5 CALML4 LHFPL2 WSB1 S100A4 NR0B1 HS3ST1 KIF20A CAMK2N1 SYNCRIP DEPDC1B HBEGF KDR FZD4 CTH ATF7 ARK2C SCRN1 VASN MYCN SMAD2 KIFC3 INTS8 CDCP1 CHRD

Column: EMS85527-supplement-Supplementary_tables.xls-Supplementary_Table_4-Unnamed_24
Caption: cancer, which shows long latency periods before relapse27 (Fig. 3d – genes listed in **Supplementary Table 1**)
Genes (34): CHST11 SOX9 COL8A2 HERPUD1 CDK5R1 FNDC3A KLHL15 EMP2 PDGFA RAN PLCE1 THUMPD3 PYGM ENC1 CCNA2 SLC46A3 CAMKK2 STARD4 AURKB WNT5A GAMT HDAC2 TFRC HSF2BP DNAJB6 ATIC SLC6A8 HAS2 SMARCA1 DACT3 KDM4B FGFR1 ZEB2 CALML3

Column: EMS85527-supplement-Supplementary_tables.xls-Supplementary_Table_4-Unnamed_25
Caption: cancer, which shows long latency periods before relapse27 (Fig. 3d – genes listed in **Supplementary Table 1**)
Genes (35): CCN2 MCM5 BAMBI CEP128 MYCN CLIC5 REPS2 ETV5 SORD MTFR2 PFN2 CALM3 CLCF1 WNT11 CTNNB1 BMP5 PKP4 MTHFD2 TUBB WWTR1 TGFB2 COL1A2 CCND3 HEG1 RRAGA GALNT15 PPP4R3B FSD1L CHST11 IL11 SLC20A1 ATP5F1C EDN1 PSMG1 PCSK9

Column: EMS85527-supplement-Supplementary_tables.xls-Supplementary_Table_4-Unnamed_26
Caption: cancer, which shows long latency periods before relapse27 (Fig. 3d – genes listed in **Supplementary Table 1**)
Genes (34): KLF6 LIPG ACACA AMELX SIDT1 FBXW4 DTL UBE2S CALM2 TTLL1 VGLL3 SEMA3B SLC2A3 SRM DAB2 ABAT STRAP XRCC3 ATP5F1E FGF2 IL6 AIMP2 TFPI2 KLF7 CUBN CENPM CASP10 SDCBP MGAT4B SMO CHST3 EMP1 SREBF1 CCNE1

Column: EMS85527-supplement-Supplementary_tables.xls-Supplementary_Table_4-Unnamed_27
Caption: cancer, which shows long latency periods before relapse27 (Fig. 3d – genes listed in **Supplementary Table 1**)
Genes (34): NDRG1 CALB1 FSCN1 TP53INP1 BCL9L SCFD2 CCNA1 LIMS1 NUP37 TACO1 TGM1 ATP5MC2 SLC7A2 SERPINE2 FASN KIF2C CSNK1D SELENOP TMPRSS15 PTPRD CCNE2 LNPEP HIF1A CALM1 COL1A1 SELENBP1 BCL2 FLNA EDN1 STAT1 BMP2 AHNAK FGFR2 MCM3

Column: EMS85527-supplement-Supplementary_tables.xls-Supplementary_Table_4-Unnamed_28
Caption: cancer, which shows long latency periods before relapse27 (Fig. 3d – genes listed in **Supplementary Table 1**)
Genes (35): PTN ELK3 SLC5A3 PRR16 TGM2 CD83 COL27A1 WNT2 SUPV3L1 PPP3CC FSCN1 CENPV ATP6V1F TMEFF2 ELOVL2 MSX2 NUDT5 CSNK1E STXBP6 ALDOC TNFSF10 EPB41L5 INO80C TTK ADGRG1 FGF9 PDGFRB TRAP1 RAD54L RDH11 AKAP7 CREB5 MCL1 SERPINA3 WWTR1

Column: EMS85527-supplement-Supplementary_tables.xls-Supplementary_Table_4-Unnamed_29
Caption: cancer, which shows long latency periods before relapse27 (Fig. 3d – genes listed in **Supplementary Table 1**)
Genes (31): MFHAS1 SMARCA1 FSTL1 NPTX2 CDK19 HBE1 COL4A1 CDH16 NCAPH U2AF2 MAP7D2 FOXF1 DDAH1 TAF4B PPP3CA ME1 ETS2 AXL TNS4 ATP5IF1 LSS PDK4 CDCA7 PEDS1 ALG2 UNG AGER SMAD4 TSPAN18 SNAI2 FOXF2

Column: EMS85527-supplement-Supplementary_tables.xls-Supplementary_Table_4-Unnamed_30
Caption: cancer, which shows long latency periods before relapse27 (Fig. 3d – genes listed in **Supplementary Table 1**)
Genes (33): SREBF1 MCM5 CDKN1C MARK3 GADD45B FOXO3 SRRD EMP3 SRSF6 FHL3 KARS1 CSTF1 PITX1 ZBTB21 SPA17 DLG1 PPP3CB LRRC8C HEYL CRB2 AURKB EPHA1 RAD51AP1 STOX2 FOXP2 SEMA3F GADD45A TCOF1 CTNNB1 MYO10 CXCL1 TMEM171 CCL2

Column: EMS85527-supplement-Supplementary_tables.xls-Supplementary_Table_4-Unnamed_31
Caption: cancer, which shows long latency periods before relapse27 (Fig. 3d – genes listed in **Supplementary Table 1**)
Genes (32): CDKN2A RDH11 DDR2 NGF NFATC4 IL1A BCLAF1 OLFM1 CCN2 WIPI1 TEAD4 ANKRD1 NSF OXCT1 TRIP13 GAS2L3 CLIP1 ZC3H7B MYC ZFP36L2 MMAB HEY1 FILIP1L CDC25C RUVBL1 EDNRB EZH2 CXCL2 SPARC CCL20 UBIAD1 APRT

Column: EMS85527-supplement-Supplementary_tables.xls-Supplementary_Table_4-Unnamed_32
Caption: cancer, which shows long latency periods before relapse27 (Fig. 3d – genes listed in **Supplementary Table 1**)
Genes (31): ATXN3 TFB2M TCOF1 ACACB PDGFB MCM10 CDK18 CDKN2C OLFM1 GAS6 GPT2 FAP RABGAP1L TWIST1 NOTCH1 BLK CYP24A1 RGS2 PLK2 TUBA1A TGFBR2 HAS2 SLC5A3 ARHGEF40 CENPU WDR74 BHLHE40 CXCL3 TRMT6 NFATC2 BIRC2

Column: EMS85527-supplement-Supplementary_tables.xls-Supplementary_Table_4-Unnamed_33
Caption: cancer, which shows long latency periods before relapse27 (Fig. 3d – genes listed in **Supplementary Table 1**)
Genes (30): SLC3A2 TUBA3C COXFA4L3 MMP3 EFNB1 CXCL5 CUL7 ACSL4 NFATC1 TGFB1 CPA3 ACKR1 POLE2 GGH CYP26B1 CEBPA CBLB HPN WDR12 ZEB1 BLM MYC TOB1 ADH1B SF3B5 PPP1R15A EPPIN PDLIM4 FNDC3B DCUN1D4

Column: EMS85527-supplement-Supplementary_tables.xls-Supplementary_Table_4-Unnamed_34
Caption: cancer, which shows long latency periods before relapse27 (Fig. 3d – genes listed in **Supplementary Table 1**)
Genes (30): CDC25C DDB2 GKAP1 CYP27B1 MORC2 ADRB2 GNAL FSTL3 NFAT5 CEP350 KIF23 DCAF4 FADS1 BMPR1A PRICKLE1 FN1 CST6 PLAU CHST1 CDC6 NKX2-1 LEF1 N4BP2L2 EHF BRD8 EOMES IRAK2 WNT5A GSN TUBA3D

Column: EMS85527-supplement-Supplementary_tables.xls-Supplementary_Table_4-Unnamed_35
Caption: cancer, which shows long latency periods before relapse27 (Fig. 3d – genes listed in **Supplementary Table 1**)
Genes (31): ADAMTS1 GREM1 CCNA2 TGFB1 SERPINE1 MAGEB6 DUSP8 ETAA1 PROM2 FOXO1 UQCC3 GLIS2 TACC3 NFATC3 PLXNA2 FZR1 TUBA4A FADS2 CEBPG IRS2 CYP2R1 CCN2 XPO5 BABAM2 CHST2 DIP2B PDE4B TGFB2 ERVMER34-1 LOXL2 MT1X

Column: EMS85527-supplement-Supplementary_tables.xls-Supplementary_Table_4-Unnamed_36
Caption: cancer, which shows long latency periods before relapse27 (Fig. 3d – genes listed in **Supplementary Table 1**)
Genes (28): TGFB1 NRP1 GADD45B ATAD3A BRIX1 RRM2 WFDC5 HES2 PTHLH NFATC2IP VSIG1 CHST7 SHMT2 PPP1R13L HSPA6 MTHFD2 ACSL5 CD55 KLHL20 TGFBR3 TUBB3 KCNT2 SMAD3 GLS CNTNAP2 DNAJB2 JAG1 RARRES1

Column: EMS85527-supplement-Supplementary_tables.xls-Supplementary_Table_4-Unnamed_37
Caption: cancer, which shows long latency periods before relapse27 (Fig. 3d – genes listed in **Supplementary Table 1**)
Genes (29): GRB10 VIM WNT16 AKAP12 GNAL TOX2 ASF1B RUSC2 GPAM ACOT13 EDN1 KCNQ5 IER3 HEXB VCAN USP11 LRP8 FOSL1 CAMK1G RAG1 FOXA1 CACYBP TEF FARP1 YPEL5 MAPT LRRC26 FOXC2 KDM2B

Column: EMS85527-supplement-Supplementary_tables.xls-Supplementary_Table_4-Unnamed_38
Caption: cancer, which shows long latency periods before relapse27 (Fig. 3d – genes listed in **Supplementary Table 1**)
Genes (27): ALX1 CASP8 WNT8A HADHA HLX ADAMTS1 RPL27A NT5E BIRC5 CAMK2B EGR4 CIZ1 CANX NCR3LG1 NDC80 DLST DYNC1LI2 INSR SNAI2 ETV5 IFI30 TGFBR1 HMMR SERPINE1 ANKRD30B ARID5B MAGEC1

Column: EMS85527-supplement-Supplementary_tables.xls-Supplementary_Table_4-Unnamed_39
Caption: cancer, which shows long latency periods before relapse27 (Fig. 3d – genes listed in **Supplementary Table 1**)
Genes (27): ITGA2 PAX3 GOLGA8B CBX3 TUBB CSAD KLK14 ATP5MF FAM86B1 EXO1 CDC25A THBS1 RGCC FABP5 CCL28 HBEGF MCM4 NUCKS1 SGK1 CAMK2N1 CCP110 USP9Y EHD1 HMOX1 TWIST1 RPLP2 AGFG2

Column: EMS85527-supplement-Supplementary_tables.xls-Supplementary_Table_4-Unnamed_40
Caption: cancer, which shows long latency periods before relapse27 (Fig. 3d – genes listed in **Supplementary Table 1**)
Genes (25): MSX1 CARMIL3 RAD51AP1 TTC27 CTF1 CBX5 DUSP1 EPHA3 CRY1 EPHA4 FANCB IGFBP3 GEM TSFM RRAGC ITGB2 SLC7A1 NDUFS6 NEGR1 HRH1 RFLNB CAMK1D RPS11 DCAF7 PLEKHG1

Column: EMS85527-supplement-Supplementary_tables.xls-Supplementary_Table_4-Unnamed_41
Caption: cancer, which shows long latency periods before relapse27 (Fig. 3d – genes listed in **Supplementary Table 1**)
Genes (26): DUSP4 RPS19 IL11 RBBP4 ITGB2 CENPM PDK1 EPHB2 GLYAT TRIM28 MKI67 AIDA CSPG5 SLC7A5 FRZB DNAJB9 STARD5 ITGB5 EDN1 POP7 EXOSC3 CAMKK2 WBP2 BOP1 LDLRAD4 CCND1

Column: EMS85527-supplement-Supplementary_tables.xls-Supplementary_Table_4-Unnamed_42
Caption: cancer, which shows long latency periods before relapse27 (Fig. 3d – genes listed in **Supplementary Table 1**)
Genes (25): RAD51 PCNA THRSP JAG1 DBR1 SERPINB3 BOC LHFPL6 SEMA6C C1orf74 TLCD3A PTH SLC7A6 ETS1 RRM2 LSM5 DUSP5 FGF8 BYSL DKC1 KIF23 CAMK1 MVD ADAMTS1 CCNI

Column: EMS85527-supplement-Supplementary_tables.xls-Supplementary_Table_4-Unnamed_43
Caption: cancer, which shows long latency periods before relapse27 (Fig. 3d – genes listed in **Supplementary Table 1**)
Genes (25): DUSP6 RAD23B MAPK1 HDAC2 UBE2L3 MACF1 CDKN3 HPGD DNER FICD CDC6 ETS2 SMOX GSC KDM6B THBS1 P3H2 NCAPG CCT3 MEP1B ERC2 SACS ABCG5 USPL1 CAMKMT

Column: EMS85527-supplement-Supplementary_tables.xls-Supplementary_Table_4-Unnamed_44
Caption: cancer, which shows long latency periods before relapse27 (Fig. 3d – genes listed in **Supplementary Table 1**)
Genes (26): CCT4 SECISBP2 NSG1 GLIPR2 LPAR2 UTP20 SLC6A13 TPX2 TMEM100 MIER3 SPEN YPEL2 MARCKS GSK3B CNOT4 PDXK F3 CAMK2A NOG LRWD1 ABCG8 CYP4A11 PEAK1 MAP1LC3B JUN CCDC18

Column: EMS85527-supplement-Supplementary_tables.xls-Supplementary_Table_4-Unnamed_45
Caption: cancer, which shows long latency periods before relapse27 (Fig. 3d – genes listed in **Supplementary Table 1**)
Genes (26): NOP56 HNRNPAB SKA1 EFNB1 GUCA2B RNF138 HEY2 CAMK2G ANP32B MDFIC CCDC137 SERPINB2 POMP JUNB CEP128 ACSL3 SNAI1 UTRN ST3GAL6 STAM SPHK1 TMPO FGD4 EDEM1 CCT7 DCK

Column: EMS85527-supplement-Supplementary_tables.xls-Supplementary_Table_4-Unnamed_46
Caption: cancer, which shows long latency periods before relapse27 (Fig. 3d – genes listed in **Supplementary Table 1**)
Genes (25): LARP6 CHPT1 CLASP2 NFIL3 HIPK2 GPRC5C MSRB3 SC5D TGFBI CCT8 PLCB4 NDUFA11 RBPJ CSNK1D SLC12A2 LRP6 PAK2 SLCO2A1 CDKN2B TYSND1 SHCBP1 DCLRE1B CAMK2D FGF5 EGR1

Column: EMS85527-supplement-Supplementary_tables.xls-Supplementary_Table_4-Unnamed_47
Caption: cancer, which shows long latency periods before relapse27 (Fig. 3d – genes listed in **Supplementary Table 1**)
Genes (24): EIF4E2 TMED5 LBH BUB1B MYO1C SORL1 CAMKK1 KIF14 AXL EHD1 KPNA3 TGFB1 CYP1A2 TUBE1 DDAH1 IL33R TMSB10 NRP1 IL1B SLC26A7 TMC7 FRMD8 LIMS1 CDK4

Column: EMS85527-supplement-Supplementary_tables.xls-Supplementary_Table_4-Unnamed_48
Caption: cancer, which shows long latency periods before relapse27 (Fig. 3d – genes listed in **Supplementary Table 1**)
Genes (24): SRC AQP8 HMGA2 TUBA4A WIPI2 ARHGEF7 KIZ CTSC ELK3 ADGRE2 FN1 NDRG1 SEMA6B CDT1 GAS1 CDCA5 HACD3 KLHL24 CAMK4 PLCB4 ARPC5 LEMD3 GEM TWIST1

Column: EMS85527-supplement-Supplementary_tables.xls-Supplementary_Table_4-Unnamed_49
Caption: cancer, which shows long latency periods before relapse27 (Fig. 3d – genes listed in **Supplementary Table 1**)
Genes (25): CAMK2N2 PDLIM2 CSNK2A1 LMCD1 EFNA1 PDP1 RALY FRMD5 SLC7A1 SACK1D TGM2 KLF9 PAX3 BLVRB ADAMTS9 CNN3 UCK2 NCLN HEY2 CETN3 ITPRID2 SYNM SERPINB13 OLFM1 EPHA2

Column: EMS85527-supplement-Supplementary_tables.xls-Supplementary_Table_4-Unnamed_50
Caption: cancer, which shows long latency periods before relapse27 (Fig. 3d – genes listed in **Supplementary Table 1**)
Genes (24): E2F2 POFUT2 VDR CFL1 FANCD2 SPC24 FRMD6 NDEL1 MAP3K7 MAP3K4 EREG KLK10 TMEM132A USP20 ERG FGF10 UHRF1 RIPK1 ESRRB PHGDH SGIP1 DNAJC13 DNAJC9 CBR1

Column: EMS85527-supplement-Supplementary_tables.xls-Supplementary_Table_4-Unnamed_51
Caption: cancer, which shows long latency periods before relapse27 (Fig. 3d – genes listed in **Supplementary Table 1**)
Genes (24): FST NEK2 SMIM14 PLSCR1 WNT5B PLCB4 SPATS2L LOXL3 IER2 G6PD TBXA2R SEMA7A VPS72 PTMA HES4 NLK ACTG1 PMP22 SRPK2 DONSON CRLF1 RASSF8 CLASP1 TIA1

Column: EMS85527-supplement-Supplementary_tables.xls-Supplementary_Table_4-Unnamed_52
Caption: cancer, which shows long latency periods before relapse27 (Fig. 3d – genes listed in **Supplementary Table 1**)
Genes (24): SRRD DAPL1 TBX5 COA7 CLNS1A FBXO9 SCHIP1 PCYT1A OCIAD2 FEN1 FSTL3 ZWINT HMGA2 RGS17 HGF CEBPB RBM12 TMEFF2 CCL27 RIPPLY3 PCDHB14 ADA MLXIP INHBA

Column: EMS85527-supplement-Supplementary_tables.xls-Supplementary_Table_4-Unnamed_53
Caption: cancer, which shows long latency periods before relapse27 (Fig. 3d – genes listed in **Supplementary Table 1**)
Genes (23): ABI3BP SERTAD4 TSC22D4 FGFR2 NCOR2 DUSP10 CADM3 MAP7D1 CLPP PRELID1 PMVK DVL3 NREP ZBED2 SLC38A9 PNRC1 GADD45B MAD2L2 RARA TNFAIP3 SCD LIMS1 CAVIN2

Column: EMS85527-supplement-Supplementary_tables.xls-Supplementary_Table_4-Unnamed_54
Caption: cancer, which shows long latency periods before relapse27 (Fig. 3d – genes listed in **Supplementary Table 1**)
Genes (23): NDST1 SEMA4F SERPINE1 HNRNPAB F12 QNG1 EXO1 DDR2 VASN GLRX GLIS3 S100A3 TSPYL4 CNIH4 RYR1 KIF14 ELOVL6 ATP5F1E GIPR E2F7 MTPAP LURAP1L CTTNBP2NL

Column: EMS85527-supplement-Supplementary_tables.xls-Supplementary_Table_4-Unnamed_55
Caption: cancer, which shows long latency periods before relapse27 (Fig. 3d – genes listed in **Supplementary Table 1**)
Genes (24): SLC3A2 RIPK4 PRKCI DUX1 NEDD9 OVOL2 COX6B1 MYOCD SLIT2 MYH11 MELTF TMEM100 GPR17 FDFT1 ICMT CBLB CNOT4 ZNF12 ALDH6A1 ELOVL7 SEMA4A EEF1A2 SERTAD4 SLC7A5

Column: EMS85527-supplement-Supplementary_tables.xls-Supplementary_Table_4-Unnamed_56
Caption: cancer, which shows long latency periods before relapse27 (Fig. 3d – genes listed in **Supplementary Table 1**)
Genes (23): LOXL2 PRKCQ TMEM154 DEFB124 SUGT1 ANLN PDE7B HEBP2 TFRC GPR87 APEX2 ZBTB11 SLC6A15 ALDOC SCAF11 PNP RBPJ TUBB COG4 TGFBR2 FGFR2 KIF23 ENO2

Column: EMS85527-supplement-Supplementary_tables.xls-Supplementary_Table_4-Unnamed_57
Caption: cancer, which shows long latency periods before relapse27 (Fig. 3d – genes listed in **Supplementary Table 1**)
Genes (24): NDST4 EVI2B NOTCH1 SREK1IP1 CALB1 IL17RA ATP9A NAT10 GRB10 SGK1 PRKCZ TGFB1I1 MATN3 PERP ADM CYP51A1 CC2D2B CAVIN1 NCOA7 WNT16 COX5A CHI3L1 C1R NPAS1

Column: EMS85527-supplement-Supplementary_tables.xls-Supplementary_Table_4-Unnamed_58
Caption: cancer, which shows long latency periods before relapse27 (Fig. 3d – genes listed in **Supplementary Table 1**)
Genes (22): DEPDC1B PCLAF SNRNP25 ALDH1A3 DENND2C DUSP1 LSR SH2D4A TAB1 HBEGF GJC1 KRT17 COX8A SC5D PASK EPB41L4B ADGRF4 SDCBP TRIM28 TGIF1 WNT16 TRIO

Column: EMS85527-supplement-Supplementary_tables.xls-Supplementary_Table_4-Unnamed_59
Caption: cancer, which shows long latency periods before relapse27 (Fig. 3d – genes listed in **Supplementary Table 1**)
Genes (23): LAGE3 TAB2 SLC38A2 SLC39A14 HEY1 CDK17 POLR1E BRIP1 EFNA1 CD24 SAA4 TRIM33 SNX6 CCDC18 BIRC5 HHIP FLNB KRT15 CRAT EPHA2 RND3 ACAT2 SHCBP1

Column: EMS85527-supplement-Supplementary_tables.xls-Supplementary_Table_4-Unnamed_60
Caption: cancer, which shows long latency periods before relapse27 (Fig. 3d – genes listed in **Supplementary Table 1**)
Genes (23): BTBD8 ORC2 HLA-DRA PERP SLIT2 ALX1 DBNL SNRPD2 FLRT3 PDGFA TAB3 CBS KCNT2 XPR1 PBK EZH2 EGFLAM FUZ CSDE1 TRAFD1 HIVEP1 ARHGAP21 SPDL1

Column: EMS85527-supplement-Supplementary_tables.xls-Supplementary_Table_4-Unnamed_61
Caption: cancer, which shows long latency periods before relapse27 (Fig. 3d – genes listed in **Supplementary Table 1**)
Genes (22): MGP STMN1 PDLIM4 IGIP CDCA8 NFKBIZ RAB23 PLK4 NPC1 FANCA KSR1 LRP8 OSR1 HMOX1 CSNK2A2 FOS SSU72 CADM1 EXOSC2 TCF7L2 SYT14 CDC25C
